Paper: PMC6094478
Gene lists read by software from the paper's tables and supplementary files (Rummagene). Names were converted to human gene symbols, whatever the organism studied; row order is not kept.

Column: mbo004184021st4.xlsx-Sheet1-Unnamed_2
Genes (24): NLRC5, LTB, GBP7, COL3A1, NPAS2, GBP6, CD180, TAP1, GBP5, COL1A1, IRGM, STAT1, DBP, ITK, TBX21, ACTA2, GBP3, TNFRSF9, TRDN, PER3, IFI16, IDO1, CD19, CD274
